Paper: PMC10559536 (part 8 of 9)
Gene lists read by software from the paper's tables and supplementary files (Rummagene). Names were converted to human gene symbols, whatever the organism studied; row order is not kept.

Column: 12864_2023_9663_MOESM3_ESM.xlsx-lps2vsUT-expressed_nGene
Caption: nearest transcription start site (TSS), and identified that the majority of differential ATACs (64.1%; 4,41**3**)  Additional file 3: Table S3. Differential ATAC regions in different treatment conditions
Genes (194): AVPI1, OASL, CSF1R, ADRB2, MTHFD2L, QKI, EEPD1, ELOVL7, DAZAP2, IRAK2, UBC, BAHCC1, FOS, SCAMP2, SRC, ST3GAL2, SH2D3A, LRPAP1, PDCD1LG2, SNX20, ATXN1, RIN2, IDO2, PHF19, ANXA5, INHBA, XXYLT1, ABHD12, BMP10, MX1, ITM2C, G0S2, ACSL1, TMCC2, TDRD7, MYO1G, TRAF1, ISG20, METTL22, CDC42EP1, DDX60, TNS3, GRK2, SEPTIN4, SLC7A5, ACRBP, FTL, H2BC5, STAT4, ADAMTS10, ZC3H12A, TRAF3IP2, CACFD1, ACSS1, VSIR, CCL4, KIAA0930, IFI30, FAM53B, ERH, RCBTB2, SCN1B, PTMA, RASAL1, STARD5, SCARB1, FAM78A, XAF1, RASSF4, KCNN4, TNFRSF18, HIVEP3, SH3BGRL3, SNX29, ECE1, NIBAN1, IRF2BP2, MICALL1, SLC24A4, PITX1, APOBEC3A, IFIT2, KANK2, GPR132, ADAP2, B3GNT5, DNAAF1, LYN, LRRC32, IL1RN, SH3PXD2B, TADA3, TMEM184B, ANAPC2, TRNP1, IL27, SMARCE1, RHOU, MAFB, IL1B, NISCH, ZNRF1, IFIT3, TNIP1, IL10RA, TIMP2, FAM13A, ITGAV, NLRX1, PSTPIP1, HELZ2, ANKRD13D, DNAJB5, CXCL8, ZFP36L1, INPP4A, C1QTNF1, RNASE1, CD9, NFKB1, ISG15, SOCS3, FJX1, GNPDA1, MAML2, LAMP3, SLAMF7, MBP, CFB, C3AR1, SERPINB9, ITGA9, CALML4, GCNT4, SGPP2, PAPOLG, CAMK1G, EBI3, FSD1L, DYRK4, KIAA0513, C5AR2, SLCO2B1, JADE2, IL19, DNAJB6, DPEP2, TPST2, SLC2A6, GFRA2, ACP5, PREX1, RAD51B, ARHGAP24, ABCC1, ADORA2A, ARMC9, RANBP3, SOD2, ARL8B, RFTN1, FBXO39, CHD4, DUSP5, RMI2, MAPKAPK2, NUP85, XYLT1, CD82, SSR1, METTL27, NUP210, SLC11A1, EHD1, TNS1, CD80, TBC1D24, SERPINF1, PRKAR1B, TICAM1, ERGIC1, TNFAIP8, JAK2, LY6E, SIX5, NFKBIZ, CCL3, IL12B, UBALD2, SMC3, IL2RA, AMPD2, ADPRH, TNIP3

Column: 12864_2023_9663_MOESM3_ESM.xlsx-lps6_6vsUT-expressed_nGene
Genes (259): RARRES1, BMAL1, SEPTIN4, MT1E, CCNL1, ATXN1, HDAC9, SRSF5, MANBAL, MT1H, SH3PXD2B, PLA2G7, LTBP2, SLC19A1, TSC22D1, GSR, ABCC3, SOCS3, MYOF, RBM47, C2CD3, TRAF3IP2, IDO2, CXCL8, FLOT1, STARD5, SH2D3C, VDAC1, MARCHF1, NSFL1C, MTAP, SPI1, RAB31, KIFC3, BAIAP2, GPD2, ZBTB38, DGKZ, ZFAND3, RHOA, SLC7A7, CD82, AFAP1, MNMIP1, NOL4L, ERI3, GRAMD1A, MS4A4A, ENC1, WDR1, SLC24A4, NRDE2, GPR157, BAHCC1, CCL3, UQCC1, SLC1A2, AXL, ITPK1, ARHGAP24, COLGALT2, AKAP13, GPR132, CFD, MT1F, RASSF4, ZBTB17, DCTD, TNS3, LENG8, CDK3, CD44, SETBP1, IPCEF1, RYR1, DHX40, HLA-DRB1, SLAMF7, EFTUD2, CD36, ARSG, ALDH3B1, CYRIB, PREX1, KDM2B, PDE4A, SUSD1, TBC1D14, MPZL1, LHPP, KLF4, NFE2L2, ARFRP1, REST, PILRA, DOCK2, EFNA5, PTPN1, ADTRP, OLFML3, ZMYND8, ABCC1, TVP23A, TDP2, CDC42EP1, HIVEP3, MMP14, DNAJB6, FTH1, MXD1, IL1B, ADPRH, TRAF1, TM9SF4, CNOT12, STON2, MARK2, RHBDF2, SPIDR, NLRC5, JADE2, RNF144B, APCDD1, MAPKAPK3, AOAH, SCN1B, ABTB3, UBC, SEMA3C, FRMD4B, TNIP3, IRAK2, ERGIC1, NCOA1, ATPAF2, DDB2, MAML2, SBNO2, MAP1LC3A, MMP12, DMXL2, MYO9B, CYB561D2, AGK, IL7R, PLD1, RAD51B, DPEP2, BCL9L, IFNAR1, MTSS1, VTI1B, GNA12, NDST2, ADA, MGLL, JUP, FIGNL1, MICALL1, SEMA4A, LRRC20, CSF1R, NECTIN1, CACFD1, CEBPA, MREG, ZNF395, PHLDB1, RAB33A, CREB5, MAP3K5, PRKAG2, LYN, ANXA5, ZNF469, TDRD7, ANPEP, VAV3, KCNK5, CSGALNACT1, EHD1, CXCL1, AAK1, CA12, SMIM35, SLC35E3, ITGB8, TNFAIP8, IFNGR2, DNAJB5, HLA-DQB1, IFNAR2, DGAT2, ZNRF1, HAPSTR1, LRRC27, KLF9, PTGER2, TTLL4, SMIM12, SULF2, TGFBI, ADAMTS10, DYRK4, LCP2, BASP1, FJX1, CD9, CUX1, MTHFD2L, SOD2, C1QTNF1, SLC38A6, PRSS57, GM2A, KYNU, MED18, MYBL1, AGPAT4, ZFP36L2, NR1H3, RFX8, SH3GL1, MARK3, FOXO3, NUP62, MARCKSL1, HIVEP1, ACKR3, GALNT6, SPECC1L, ASAP1, CAMK1G, CCL2, KCNN4, SLC7A11, KANK2, SRC, S100A8, MACROH2A1, PPM1H, LAD1, METTL27, SSH1, KLF6, PDHX, HIPK2, ST3GAL2, MT1M, AMPD3, MET, LPP, TNIP1, ADORA2A, TBC1D1, CPQ, SQOR, CYP19A1, ATP6V1E2

Column: 12864_2023_9663_MOESM3_ESM.xlsx-lps24vsUT-expressed_nGene
Genes (1610): MMP14, CAMK1D, CARD8, ADA, TRDMT1, SFPQ, CCDC170, RUNX1, ZNF579, TGOLN2, CEACAM3, SDK2, PPP1R3F, PRKX, CDC14A, FBXL14, LMBRD1, ABCC3, NFYC, TLR5, SEMA4B, ATXN1, PLXNA2, UBC, STON2, NOD1, PITPNC1, FMNL3, AURKAIP1, RAB11A, DOCK5, ITGA9, PECAM1, DHX58, ME2, MRO, SLC15A3, CDK5RAP2, REST, CEBPA, ZFAND3, CEP68, BBC3, MTHFD2L, LMO2, PEX11G, MED15, SEC11A, LHPP, QSOX1, SUGT1, RAB11FIP4, PACS2, MTCL2, NRIP3, RNF169, PRELID2, CD300H, OPN3, RASL11B, ATG7, CD300A, MEX3D, CYTH1, MBIP, EML4, HRH2, WWOX, MREG, SOCS3, USP25, PTPN22, FGGY, SCMH1, IKBKE, PTGER4, VTI1B, BAIAP2, PGLYRP1, PPP1R13B, FAHD2A, CAP1, SAMD1, RAB42, NEK6, RCAN1, FAM117A, CERS4, PITPNM2, FCRL1, XCR1, TREML4, WNT5A, SLC1A2, KLF11, SUSD1, RAB35, UTP6, SLC26A9, LIMD1, THEM4, FBRSL1, PLXNB2, SCD, PIWIL4, PTGER2, TBL1XR1, TSPAN15, GTF3C6, MYBPH, CXCL1, MDM4, NIBAN2, CD40, S100Z, PLXNC1, PTMS, SQOR, DDB2, KLHL25, TACC1, MRPL28, CALCOCO2, SLC18A1, EIF1, MYADM, TUBB3, MRTFA, CYTH2, SLCO2B1, TBC1D8, SLA, LPIN1, SLC75A1, ABHD6, AMFR, NECTIN4, NAP1L1, MARK2, CD163, SPECC1L, ASAP1, KCNK5, ATP6V1E2, CCDC92, SFXN5, ARMC12, PEPD, ENOX1, SESN1, SACK1E, TIPE1, MTF1, SYNGR2, C1QA, RNASE2, TRAF3IP2, LY6E, KCNAB2, CLEC4G, POLR1A, ZNF710, STXBP1, AP5B1, UROD, S100A11, PROSER2, HTR7, TAB3, VDAC1, THUMPD2, TPM1, NUAK2, MAPK13, PAPOLG, TMEM138, HLA-DMB, CD44, KIF16B, TNC, RPRD1B, ARHGAP24, PTRHD1, SMURF2, SPECC1, ITIH1, KCNJ15, GOT2, TARBP1, PTGIR, BCOR, ENSA, VPS4A, CYP19A1, MSANTD3, TDRD9, ALK, CCDC149, PLIN2, APBB1IP, CHIT1, CD300LB, COLGALT2, LAX1, STAT3, INSL3, TM4SF1, CYRIA, LYRM1, PREX1, POLR3D, OTUD1, H4C9, ELMO1, TGM2, CTDSP1, ORAI2, SUPT3H, TIPE3, PTAFR, OAF, MYOF, DNAJB5, SLC12A7, UBL4A, DGKZ, EBI3, H4C11, LTBP2, SH3BP4, SLC29A1, GRAP2, SNN, GLO1, SUGP2, FAM20A, DOCK2, NUDT14, IFIT1, RFTN1, GRAMD4, MARCHF9, PHF23, STX4, CNNM4, ZNF219, NTAN1, MSI2, WRAP73, MT1G, PDGFRA, NUCB1, KMT2D, TJP2, PARVG, MARK4, CD14, POLE4, EFTUD2, SAMM50, HIVEP2, PPA2, ATPAF2, SLC9A1, EVI5L, RHBDD3, MTAP, STIM2, PTPRC, CNTRL, ATP9B, ANPEP, MEF2C, MTMR10, IFNAR2, CLSTN1, ZFPM1, LCP1, JAK3, MX1, ZDHHC3, CDK14, AP3S1, ADAMDEC1, TNIP1, YWHAH, PPIE, FAM89A, MT1M, NLRC5, ZNF438, CIITA, PEDS1, IFT27, MALT1, ANXA1, SERPINA1, POMZP3, SLC7A7, GAK, PRDM2, DUSP7, AOAH, STIL, CHSY1, TNS3, NLK, SEC22C, ZMIZ1, MAP3K13, MYO1G, SPIDR, C17orf67, ERCC6, CRY2, HOXB4, MICALL1, SPRYD3, EIF5A, SCNM1, SMOX, FOSB, MBP, DPEP2, KRTCAP2, GSAP, NEIL3, PLCL2, MMP9, ETV6, MT1X, PRSS57, GPD2, ABI3, RPS6KA2, NFKB1, PNKD, MT1A, CEP85L, MDGA1, SLC35B1, UCP3, SLC24A3, OSBPL5, ITGA5, PKP2, QRFP, RAB32, IGF1, PTMA, TNS1, KCNAB1, BMAL2, APP, TNIP3, RAPGEF1, WHRN, IL19, F3, SLC25A37, EIF4E3, G0S2, SLC19A1, KCNQ1, PAXX, SLC35E3, GZMB, LY86, CD83, NSUN7, SLC8A1, RASAL1, GPR132, CREB5, DGLUCY, ATP6V0D2, PDGFC, ITPR2, S100A9, SGPL1, CTDSP2, MAPKAPK3, GFOD1, GFPT2, PTK2, IGSF8, TVP23A, ARL8B, CX3CR1, ETS2, CXCR5, RSL1D1, AP4E1, RCBTB2, UST, LAMP3, AAMP, ACKR3, CDCP1, SPNS3, CXCL5, TMEM51, SLC17A9, MARCO, MYO9B, ARHGEF11, TNFRSF1B, CNN3, IRF6, CTNNBIP1, ADPRH, LPAR3, HSPA6, AGK, ATP10D, MUL1, ITPRIPL2, DCLK3, EDN1, CDA, SPINT2, CHRNB1, PLEKHA6, B4GALT3, RYBP, YRDC, TYROBP, NAMPT, ZBTB21, PDE4B, GPR160, SPRY2, STAG3, GNB1L, CD80, NECTIN2, HDAC7, SUPT4H1, GAB2, ZC3H3, NDUFS8, MOGAT1, NFIC, RARRES1, P2RY6, RBM17, TMC4, AP1M1, CLN5, GARIN4, MANBAL, DCTN1, QSOX2, DDX60, CDCA5, SNX29, MARCKS, RUBCN, MNMIP1, CAND1, TNFSF9, PDCL3, SHCBP1, RNF121, MYBL1, RNF144B, ACTR2, PDGFRB, ETS1, DENND4C, NFX1, FOXN3, CNEP1R1, PARP8, RARS1, MYEOV, PDE4A, PGS1, GNA12, SLC38A12, FSD1L, SIK2, F11R, CD59, MARCKSL1, RPTOR, AAK1, PKM, SIX5, ZBTB40, MGAT3, CCND3, PAN2, FNDC3A, RFC3, GFRA2, MUCL1, SIRAL2, IL6R, MARK3, NFKBIA, SOCS7, TNFAIP8, ZNF395, BCL3, ZFP64, PPP1R18, DUSP5, PLCL1, NDUFV1, DENND10, IL15RA, DGAT2, TRPM4, LPP, C2CD3, NVL, KANK2, FAM20C, ACTN2, KSR1, TRIQK, TBXAS1, ALYREF, NUDT3, PLA2G7, GSDME, SLC25A19, UAP1L1, ITPRID2, ZFP41, PICK1, ITGB8, SNX10, SYNE1, JMJD6, PLEKHB2, C1QB, AGTPBP1, EREG, MEGF6, ZMIZ2, RASSF4, TNFSF15, DDX17, SRC, NRIP1, KLF4, RASA3, NECTIN1, MAP1LC3A, BANK1, KICS2, SERTAD2, ZNF331, SPI1, TBC1D14, HLX, FAHD2B, CSK, AHR, CYBB, SLC16A1, EIF3H, ZSCAN32, QTMAN, ERICH1, SLC11A1, XRN1, CMIP, FAXDC2, NSFL1C, SCCPDH, GPX4, TMSB10, VPS37C, DPYD, MEI1, MYH9, FEZ2, ZNF251, IRAK2, ATG4D, OCSTAMP, EVA1B, STK17B, EIF2AK4, MEIS3, RPN1, MINK1, TUBGCP6, MXD1, ANKRD24, E2F3, LYN, RPS6KC1, PHF20, SLC1A5, SULF2, ANO6, RIPOR1, DDIAS, DNPEP, RNF220, PVR, LEP, HECTD1, DNAJB6, CUX1, SEPTIN9, INPP4B, ERGIC1, SENP6, RAD51B, PCOLCE2, PELP1, VWA1, RIMS3, USP24, NPC1, HELB, ZCCHC24, SERPINH1, POR, CREM, MORN1, ARL2BP, MILR1, FLOT1, LRRC32, ZBTB17, IFT122, SMC3, ACSM3, NUP85, KLF12, FNDC3B, VANGL1, MT2A, PHOSPHO1, RPL13, LYNX1, PDXDC1, C1QTNF1, NNMT, ZNF267, SEMA4A, MAD1L1, MKNK2, S100A8, GMDS, UBAC1, ATAD3B, MAP3K21, RBM47, ABAT, MS4A4A, TCF4, NOL4L, PDHX, C6orf136, ITGB2, SLCO4A1, LY75, UCK2, ZNF641, TLE1, MB21D2, TNFRSF10A, SUN2, PPP6R2, RCAN2, SLCO3A1, CDC42EP1, AK4, IL1A, ABTB3, GPR141, PARL, MRM1, UQCC1, SLC2A6, SPTBN1, FAM241A, PHETA1, CELF1, DHX8, SRGN, MRPS6, GNPDA1, PIEZO1, CDK5RAP1, AFF3, SLC9A9, KYNU, SLC24A4, BCL6, GPRIN3, TBC1D2B, MED18, C11orf58, CCSER1, MAP3K4, WBP1L, MCOLN1, MAP3K5, SYNJ2, PXYLP1, NKG7, SEMA4D, MSR1, SPATC1, ZFHX3, HLA-DOA, IQSEC1, ARHGAP26, PTP4A3, FAR2, ESYT2, HSPA4, OGDH, ZNF532, PDCD11, WDR75, SPSB1, CYTIP, IL18, UPP1, GALNT6, UBE2L3, GPX3, HDIP1, FIGNL1, TPM4, CDK5RAP3, ECE1, YKT6, SLC1A3, CD86, NRP2, DNAH17, TAOK3, PPP1R17, APOL3, PREP, USP47, ST6GALNAC2, GOT1, DUSP22, SMARCAD1, FRY, COA7, PHLDB1, RHBDF2, NFKBIZ, IL10RA, MBNL1, TMEM44, PLEKHG3, PI3, MEP1A, ERI3, AFAP1, LASP1, METTL1, CFD, RAC1, AZU1, VGLL4, SMIM35, ITPK1, VAV3, TSHZ3, ARNT2, P4HA2, CWC15, CES1, ABR, PARP4, PHLDA3, PHB1, DTNBP1, SOD1, EHD1, DDX60L, PKIG, GNA15, MTLN, PEF1, PPA1, THAP1, VRK2, SMIM20, LAD1, TNFSF14, SMAD3, NFE2L2, TCIM, APCDD1, RAPH1, MAP3K6, CAPZB, MGLL, RHOB, SPRING1, LRP3, CSF1R, ST3GAL2, MCOLN2, SERPINF1, NCAM1, ANKMY1, SIGLEC10, KIF1B, FERRY3, SCAMP4, CTSC, CDK3, NFAT5, CDK18, TNRC6C, BASP1, MT1H, KIAA0753, PPP1R15B, HMGB1, PWWP2A, CCM2L, BMAL1, ALDH2, SNRNP35, TTYH3, BCR, GPR68, PPARA, TBC1D15, AIM2, ZCCHC14, FANCL, FFAR4, HIPK2, DNAJA4, SLC7A11, PPP3CA, SPATA12, DENND3, RABL3, TNFRSF1A, PPCDC, CSTPP1, ZNF496, MACROH2A1, GPR157, GGTA1, TMEM217, INPP5F, LCMT1, REXO1, ARL14EP, NR4A3, ACP5, LMNB1, PARVB, HM13, FECH, ATRX, KIF3C, TSPAN14, BTD, AKNA, EPHB2, MAP3K20, DAGLA, BTBD19, FHIT, THEMIS2, DYRK4, CLDN12, SAMSN1, GRB2, FAM81A, HAVCR2, ITGA6, EPB41L1, PLB1, SLC20A1, SCN1B, TPCN1, PLA2G6, CDKN1A, CMTM3, E2F2, RAMP1, PHAF1, LSM6, SWAP70, FBXO44, ZEB2, ZUP1, EIPR1, SLC44A2, PSTPIP1, DCUN1D4, RASGEF1B, CCNF, ARHGEF3, FKBP5, TPX2, CMAS, VWF, ARFRP1, LFNG, ALDH3B1, GRAMD1A, PRUNE2, ALOX5, LRRFIP1, PDCD1LG2, STN1, PRDM11, TCF25, SCX, MICAL3, APOO, BAHCC1, RFX2, PRSS36, APOL6, DPYSL2, TAF15, ARID1B, EEPD1, IGIP, TSLIG1, SH2B3, TRIB1, WDR37, ENTPD1, NFKBID, ZSCAN20, MIER2, CPQ, RAC2, SLC38A6, IL31RA, C1orf21, ACSF2, CPM, TMEM52B, PPM1H, TRIM2, PTPN1, HNRNPLL, ANKRD13D, PKD2, DHX34, FEM1C, SNX30, LARS2, CRISPLD2, IRF2, DHRS4L2, ADORA2A, PHF7, RASA2, TRIM3, PMEPA1, ANAPC2, ATP11A, INHBA, CACNB1, RRP12, GM2A, SLC44A1, LRP1, BRD9, TBL2, FKBP15, SMC6, MVP, MUTYH, DMXL2, BCL2, TUBGCP2, ATP1B2, GPATCH2L, RHOA, SSH1, TMT1B, MRAS, ERCC4, CREBL2, RMI2, CXCL8, FANK1, GEMIN5, DOCK10, SLC29A3, MYCBP2, IL4R, CCDC69, RIN3, GTF3A, CDC123, RASSF2, ZNF365, TBC1D16, ZFP36L2, CHTF8, LRRC27, UBALD2, RERE, SHKBP1, POMC, SH3BP1, PXN, MT1F, PRPSAP1, GPNMB, GPR107, CMKLR1, KLF13, PTGFRN, XXYLT1, SMPDL3A, ATP6V0A1, POLR2M, FRMD3, SH3PXD2B, JOSD1, LDAH, PLXND1, KCNN4, LDLRAD4, ME3, CKAP4, EHF, TIMM21, TAB2, ZC3H12A, HSD17B12, STK33, TMCC3, DENND1A, THNSL2, SLC6A6, TBC1D30, ZCCHC2, CYTH4, LPL, CELSR1, ABCC1, YDJC, CD274, SHMT1, CSF2RB, ANKRD11, NCF2, MAPK9, BCL11A, CDH23, RPS6KA1, FJX1, TBC1D1, ARHGAP35, ZC3H18, MAX, CLBA1, PTPRE, MVB12B, NDRG1, PFDN1, ERRFI1, G2E3, RAB31, SEPTIN4, MARCHF1, FTH1, PLAGL1, C1orf162, C1orf216, RAB5C, DNAJA3, CCDC86, PFDN4, SOD2, TAS2R41, ANXA11, METTL27, IDO1, COMMD4, TLE3, VNN1, AFG2A, ARHGEF40, PLEKHM1, NCR1, AGPAT4, CNDP2, ARSG, ACAD8, EFHD2, RXRA, IDO2, CACNA2D2, BCL9L, ZDHHC23, SH3GL1, AOC1, SDHC, PPP1R26, MYH11, SPTLC1, LAMC1, FAM20B, STXBP2, IL36G, RPF2, CABIN1, PRR5, CRTC3, DNAJC5B, HARS1, RUBCNL, SLC25A45, LRRC20, PRRG4, MT1HL1, ARAP1, SLC31A2, PSD3, CYP2R1, NHLRC1, NIBAN1, ATP10A, PCID2, VEGFB, RELB, USP10, NCOA1, VOPP1, RAD23A, DTNA, KBTBD11, SVIL, PLEKHG4, C5orf15, SBNO2, MAML2, CCDC93, MR1, CRYBG1, CAB39, ZNF316, EBNA1BP2, ADGRE5, RYR1, SMIM3, CRYGS, POLR3H, ARHGDIA, KDM2B, SND1, IPCEF1, ANGPTL4, PTGS1, TBKBP1, SLC7A1, SMIM12, SIGLEC15, SIPA1L3, IER5, TEF, SAP30BP, MT1E, ZMYND8, ZNF618, CAMK1G, RTCB, LIAT1, PPIAP40, ST14, CFL1, HAPSTR1, HLA-DPB1, RHBDD2, MPPE1, RHOU, PIK3CB, NR4A1, RFX8, CTTNBP2, FAM3D, LCLAT1, TMEM163, TAF4, ENTR1, HSD17B4, ADAMTS14, FRMD4B, ACP3, UXS1, CACFD1, CUL5, PTPRU, DDX3X, FCER1G, VMP1, PPP4R1, ITGB1, TYW3, TSKS, MRPS10, STARD5, DNM2, LRMDA, MED13L, HDAC4, NTSR1, ERH, CCNL1, PHF20L1, IRF2BP2, TGFBI, DNAJB12, ARHGAP22, CFLAR, RIN2, CRACR2A, BCAT1, PACSIN2, MAF, ARID5B, ORM1, CFAP44, SOX4, ILDR1, IQCK, SRSF5, DUSP12, PBLD, EPC2, SNED1, DYNLT5, PPP1CC, BCAT2, FBXL5, KIF13B, CAPZA2, PDGFRL, STOML1, ASCL2, AGPAT5, UBR5, TRIOBP, SPATA6, MERTK, NFIA, C2CD4B, CXXC5, LPCAT1, DDX27, FRS2, CYRIB, PRNP, KLF6, ZNF77, DHRS9, TBC1D17, TDRD7, HIVEP3, RUNX3, SNX20, SLAMF8, SMG6, ZMYND15, SPOP, SEC61G, DHX40, ARMC9, CFB, SDHB, PYCR1, CAMTA1, LETM2, BATF, TM9SF4, PLD1, UTP15, DUS2, NRDE2, IFNGR2, OLFML3, WDR3, FCHSD2, ELP3, RNF4, ZBP1, KLF2, NUPR1, APLF, PTPRJ, ZNF583, USP22, ANKEF1, MFF, CDK11B, GPA33, ZNRF1, SH3PXD2A, CAMTA2, CLN8, LYST, CUEDC1, CDKN1C, WDR1, TGFA, HASPIN, DCP2, ZNF414, DGAT1, ICAM4, KDM1B, MCTP2, HSP90AA1, TRIM69, NT5E, OGFRL1, FGD2, PMFBP1, RPH3AL, EHBP1L1, TESPA1, PHC2, EHMT1, SLAMF7, MORF4L1, CLEC1A, ZC3HC1, IL15, SAMD4A, AHCTF1, PPIF, WDR45B, MESD, VMO1, GRK5, NDP, SLCO4C1, IFFO2, UCKL1, MCRIP1, SPATC1L, HK1, TOP6BL, SPACA6, GCNT1, HEMK2, THNSL1, BLNK, MTSS1, RNASE1, LCK, MAOA, TAGAP, RHOG, FXYD5, CTSL, AKAP13, TIAM1, THADA, FYN, KLF10, VAMP8, CA12, DLGAP4, STBD1, LHFPL2, SLC16A10, MGA, TOM1, KLF9, HAS1, MAFB, EDA, ENC1, CAPG, BCL2A1, XRCC1, VPS13D, GPR174, MSN, TBCEL, CD36, ZNG1E, CHD2, HSPG2, AMPD3, SMNDC1, YWHAE, SLC43A2, CYGB, CYB561D2, CLEC11A, EIF4B, HPS5, NOD2, ZNF362, DHX38, SEMA6B, CBL, RNF138, POC5, ATP6V1H, TUT7, PFKFB2, JAG2, ZFP92, RMDN3, TSC22D1, KIFC3, CD9, RILPL2, NDST2, PRKCZ, SLC7A8, PTPN12, IRF9, MICAL2, CROCC, MLPH, KRT7, RAB24, FPR2, GALNT12, VSIR, PTPN2, KANSL1, TXNRD3, XKR6, DCP1B, KIR2DL4, MYC, LGALS2, EFNA5, UPB1, C1QC, UBE2D1, CNBD2, TXLNB, MEF2D, ADCY9, FBXW11, PLEC, ETV3, TRERF1, RETREG2, DUSP29, LCP2, ENG, SLAMF1, SIPA1L2, NPLOC4, ZNF703, RING1, PI4KB, RGL1, PXDC1, ADTRP, SLC6A8, GLUL, PILRA, ASIP, NR1H3, LIF, GRINA, PDPN, HSPBP1, TMEM94, TRPM2, NDUFA10, MMD, SLFN11, STEAP3, LRP5, NR6A1, MPZL1, GSE1, TRAF1, STARD13, SLC37A3, PSMA6, SLC41A2, NEDD9, ACTN4, PIK3AP1, CCDC68, SPIN1, IRF4, COLGALT1, CNOT12, MMP12, POGLUT3, SLC37A1, HCK, WDR17, CCR2, GAR1, CD82, HLA-DQB1, CCL20, CEP131, EPB41L3, HLA-DRB1, SMAP2, ABCG1, WDR41, IL1RN, TIMP2, THBS2, LEMD2, STEEP1, RGS3, STX1A, NUP62, CST7, FCGR2A, FCN2, FNIP2, ADAM19, SMARCA5, HAAO, ADRB2, ZBTB38, SEMA3C, OPA1, S100A10, SCARB1, RELT, IL1B, CTTN, PTPN18, APOL2, GPR153, SDC3, MICOS10, CD302, H4C12, CCDC112, NINJ2, RPL18A, ARID5A, KAT8, ZBTB16, ANXA5, MBD5, HIVEP1, IRAG1, RGS1, CDKN2B, SYNE3, EXTL3, RPS6KA3, SMYD3, MAPK7, INKA2, PTGES, NFATC2, RTN4R, HAUS3, STMN1, IL7R, PI4KA, SETBP1, PRKAG2, DIS3L2, NDRG3, TMEM273, DPY19L3, SELENOW, NCLN, DIRAS1, EFCAB14, CLEC6A, TMEM176B, BMP10, PYY, RPEL1, SMTNL2, NHEJ1, ANKRD2, LSR, NCAPH, RASGRP2, DAB2, ZNF469, TRPS1, CCL2, PHACTR1, TMEM131, TC2N, CAMK2A, UTP4, PORCN, FOXO3, PFKFB3, JADE2, TMEM258, ABCG2, SUB1

Column: 12864_2023_9663_MOESM3_ESM.xlsx-IFNGvsUT-expressed_nGene
Genes (1235): DDIT4, TNFRSF18, SLCO3A1, SLX4IP, C1QC, FIP1L1, VAMP8, CFAP70, SMAD2, UQCRHL, CDKL1, AHCYL1, LY86, RIOK2, HECA, NCOA2, RAB24, SLC8B1, PARP14, ZC3H12D, ZNF112, GFOD1, ZNF395, LAT, CDPF1, DUSP5, MBP, ZNF469, INPP5D, RFTN1, ZNF704, UFD1, SMTNL2, CSF2RB, KCTD15, BOD1L1, RALB, PTGER4, MEF2A, APOL4, XYLT1, CHD9, RAB12, EPS15L1, MTRF1L, IGF2R, KLHL26, CDYL, PTPRO, RHOB, SCAF8, IFIT1, LRMDA, UCP2, ALAS1, PAG1, SUCLA2, RSAD2, PFDN4, CST7, MIF4GD, CDCP1, TBC1D3L, PPM1B, CAB39, BTN3A3, MTSS1, OGDH, SHISA8, CLCF1, P2RX7, UNC93B1, SLC2A9, CDKN1A, DGKG, SH3KBP1, BCL2L13, MUC1, TTC39A, SNX10, NCF4, ARHGEF10L, RFX8, TASOR, BCL6, SLC7A7, CNN3, PLAT, CARM1, CASP7, P2RY14, FGL2, ERRFI1, APOBEC3F, IDO2, STOML1, CPQ, S100A10, KYNU, SEPTIN4, IL4R, EIF5, VSIR, GIMAP4, TTLL3, DOCK2, ANKRD44, DYNLT5, B4GALT5, RPTOR, RBPJ, PARP15, FGGY, SH3BP4, ST7, IL10RA, OPA1, RAB31, LSR, NLRP1, ECHDC3, IGHMBP2, ZMIZ2, TRMT6, MCM3, LIPA, PTGES, SKI, CDK17, MVP, MPEG1, ITGA5, PIP4K2A, CACFD1, KDM2B, REV3L, OLIG1, ARSG, PLCD3, GLIS3, GLCE, TAGAP, ZDHHC18, HLA-E, THNSL2, ATG7, TLR1, RAB39A, IL7, PLEKHA2, ALDH3B1, MEF2D, JAK2, A4GALT, SLC6A8, PSTPIP2, C12orf76, ATXN7, HLA-DPB1, HASPIN, ARHGAP18, PLEKHB2, SNTB1, SAMHD1, TSPAN15, DCK, TAMALIN, NUP62, CLEC16A, RFX3, CLEC10A, LRRC32, C1QTNF1, RTN4, SLC26A9, MUL1, TLR4, POR, ALYREF, GIMAP7, PPP1R37, PTPN2, SMARCC1, CTDSP1, TLR10, MAP3K13, IL15RA, NUB1, IFT54, MARCKSL1, CD300A, CAPZB, APOL6, TRAFD1, VEGFA, CCR1, ZBTB7A, WDSUB1, PHLDB1, ITPRIPL2, CCDC88B, TSPAN17, PRKAR2A, EEF2K, IL31RA, NEDD4L, WDR17, SVIL, PTTG1IP, RUNX1, SPATA6, OSBPL2, KCNAB1, LYN, PPM1H, DENND1A, GK, TOM1, MICU1, KCNMB1, CASP8, PARP8, RPS6KC1, TMEM229B, BATF3, CYSLTR2, LSM4, CD48, ALOX5, LITAF, IDH3A, PPP2R5A, ICAM4, KLF6, FGFR1, WWC2, KLF13, IGF1R, PLAAT3, SBNO2, ZBP1, CCDC146, VPS53, SMYD3, MEX3D, KCNJ11, MTHFR, ATP11A, KDM2A, GLIPR2, EPS8, DHX8, IFITM1, IL36G, BCL2L14, SAMSN1, CARD11, SULF2, FEM1C, TMEM273, CCDC6, NRIP3, WARS1, CARD16, UST, RELCH, CLCN4, RPS6KA2, LIMD1, DPYSL2, SH2D1B, EIF3H, UBE2L3, MAPKAPK3, ATP6V0A1, PRMT2, FGD2, ETV6, C18orf54, JAK1, SDC1, INPP4A, FLT3LG, SGPL1, APOL3, TPTEP2-CSNK1E, ASAP1, ARHGAP32, RNF144B, RGS3, COL4A2, RNASE1, RAPGEF2, CASP5, SYNPO2, ANGPTL4, IL27, PLIN2, AAMP, EPG5, FCHO2, DRAM1, IFNLR1, SLAMF9, CYRIB, DENND3, CLMN, CKS2, ENTR1, PDPN, EIF3I, BBX, SLC30A1, RIPK2, NECTIN1, CALHM6, GBP1, GPAT3, FAM20C, BAALC, SLC24A3, TCEA3, ARPC1A, APOBEC3A, TNFSF9, DCSTAMP, CDKN2B, BATF2, SAXO1, CABLES2, BBS12, TUBB2A, LGALS2, TMEM41A, PPP2R5C, CCL24, RBM43, SGMS1, TMEM127, INTS8, NXPE3, RBM47, ERC1, NAP1L1, CXCL8, RASAL1, CNOT6L, GRAMD1B, MIPEP, COLEC12, ACSM3, APOBEC3G, DUSP10, EXT1, CDCA5, COLGALT2, FOXN3, GIMAP8, GBP6, PITX1, CELSR1, ALOX5AP, SMAD3, FOSB, DAPK1, HLA-DQB1, DNM3, LEPROTL1, PCYT1A, TBC1D24, C2orf80, MRPS24, TRIM16, TNFSF10, ARF3, LRP12, HEXA, PIK3R5, GSDMD, TTC7B, FRY, PPP4R3A, SERPING1, CXCL3, RNF20, FLRT2, KCNJ10, RHOU, USP51, ARHGAP27, ANXA1, ARMC2, ICAM2, TNS3, SUFU, ACSL1, PTMA, MAST4, TMEM128, PLA2G4A, ZNF219, COLQ, TMEM217, LGMN, ZC3HC1, GPR107, PIK3AP1, ANAPC2, RPL37A, ZNF496, DAGLA, ZBTB46, PHACTR2, PLB1, SLC44A1, SGK3, CD74, ATP6AP2, SLC8A1, DUSP7, C22orf42, PRKCE, CRYBG1, APAF1, GPA33, ANKRD22, PMEPA1, JAML, MARCKS, MIA3, ERAP2, THBD, IFIT3, CCND3, PDE4B, P2RY12, NSD1, COL6A1, TNIP3, HDAC9, DDX60, DISC1, MAPK7, LPP, ASCL2, RNF130, SNX27, SLC25A22, RIN2, PTPRU, TSPAN14, ARID5A, BRAF, ADA2, DUSP3, PDXDC1, ACP5, TMEM109, CST3, LCP1, LTA, SOWAHD, PLXNA2, LEP, CYTH4, RTP4, RHOBTB3, SLC16A10, UBASH3A, GPR132, ENPP2, ARHGAP26, JUN, GFRA2, STAP2, ETS2, MKS1, UQCC1, THADA, CDCA4, CLIC4, SLAMF1, TVP23A, RNF4, ARHGAP25, MAFA, CHST11, TSC22D1, NLRP2, HACE1, C11orf58, SUB1, SPTBN1, SRSF5, MLPH, FAM20A, SERPINH1, ZCWPW1, DDIAS, SMAP2, IDO1, HLA-DOA, DST, MYL12BP2, CUL5, ELF4, CD22, AREG, LENG8, CREM, ASPSCR1, DNMBP, AGPAT3, MNDA, SMCO4, FRA10AC1, CDKAL1, ZDHHC14, P2RY6, FNBP1, PTDSS1, TAOK3, NRN1, LILRB4, AGO4, TNIP2, CASD1, IL12A, CBFA2T3, FAS, EIF4B, IRF1, CMKLR1, LY6K, CTIF, PECAM1, GADD45B, RUFY4, RPS14, PLCB1, PPP3CC, ABCB8, MKNK2, DHRS9, TRIO, ACSL3, NT5DC3, IRF5, ERCC1, CD83, SDHB, PTAFR, SLC31A2, BCAR3, DTX3L, SPIDR, TAF4, MSANTD3, ERI3, SLC9A1, ATXN2, ARHGAP12, PLAGL1, GAB3, UBE2L6, MACC1, PML, ZCCHC14, TOM1L2, TANK, MOV10, ITGAE, RERE, HDAC4, TMEM150B, TLE1, SEMA6B, TFB1M, ITM2B, SIDT2, TMEM91, GBP5, HAVCR2, HPCAL1, NUBPL, EEIG2, VDAC2, KLHL9, SP140, DOCK11, ST3GAL1, CYRIA, PHF7, CCR3, ATG101, ACRBP, MAX, LRRC20, PIP5K1C, PPP4R1, SLC25A19, SYNGR2, UBC, IFIT2, CARMIL1, KREMEN1, UBE2E1, THBS1, PLAAT4, CFAP44, MSR1, NEURL3, CD69, NSUN7, NFIA, KIAA0513, CEP55, ZNF343, ARID5B, NPC1, POU3F1, SYT17, ELL, NDUFA10, TRAF2, ABHD2, SLC1A2, LMTK2, BCL7A, LTBP2, SDC3, MX1, EPSTI1, TSGA10, SFT2D2, ICOS, PCSK6, STAT3, SNX20, SMARCA5, NR3C1, RAB8A, TRIM14, DTNBP1, ORAI2, PER3, PDCD6IP, HTT, FZD2, EPN1, SMIM20, FCGRT, SPOP, TBX21, DDX10, SLC15A4, AHRR, SMURF2, C2CD2, TBL1XR1, TUBB3, DNAH17, SDHC, USP24, CLEC4G, SECTM1, KLHL6, LGALS9, KAT2B, SPPL2A, SLC9A9, SYK, USP47, ABCC4, MMD, ITGB3, TNFSF18, RNASET2, MORN3, TENT5A, ZBTB38, INSR, ZC3H3, PREP, CCDC32, N4BP2L1, LARS2, PNKD, IL6, SPECC1, TM9SF2, RUFY3, SIPA1L2, IL12B, GCNT2, HECTD1, DPP9, CDC73, PAX8, CYP27A1, HINT2, CLHC1, PIK3C2B, SLC24A4, NCOA1, HEY1, QPCT, SLC36A4, TMEM185B, YIPF1, ZNF703, SERPINB9, DHX58, GARIN4, PLEKHO1, TMEM131L, BCOR, GPR18, CD40, WFS1, NDUFV2, NOTCH3, AARSD1, POC5, CXCR4, NR1H3, MRTFA, DGAT2, SYCP2L, SQSTM1, PRSS23, MYADM, TLR8, CD82, AIM2, SEC14L1, OSBPL10, IL1RN, PLCL2, CIMAP1B, SIPA1L3, GIT2, MYOF, PHLDA3, CDK18, HDAC3, DPYSL3, ARPC4-TTLL3, INHBA, OLFML3, BMP1, PAN3, IRF2, GGTA1, POU2F2, ZNF385A, SAE1, IFI16, RIPOR2, HDC, TEP1, MCOLN2, DGLUCY, PPP6R2, NLRP3, ITGB8, SORT1, IL24, MRPL46, SERPINE1, TCTN1, STARD3NL, SNX9, NCAM2, RCBTB2, CCL20, MARCHF1, PDK2, MYO1F, PITPNC1, ELK3, TPCN1, TGM5, ADPRH, CD163, CIITA, INPP5F, SIAH1, POMT2, KDM1B, CUEDC1, VAMP5, TUT7, YKT6, RAB32, CYGB, PRKAG2, APOL1, DEPDC5, WDR75, LRRK2, AMZ2, CREB5, SH3PXD2B, FCN2, DUSP8, LY6E, GABARAPL2, CSGALNACT1, MARK4, SAMD4A, FDXR, CUX1, SIK3, ADSS1, FEM1B, NR4A3, UXS1, BIN1, ILK, MERTK, IFFO1, SPAG9, MSI2, VPS13D, ADORA2A, CD36, MAP1LC3A, VRK2, STX11, LTA4H, KCNMA1, RASGEF1B, MMP25, MAFB, CCDC124, PDK4, HIVEP1, SDSL, GLT1D1, CRADD, ESR1, ZFR, PDLIM5, ZNF518B, DDB2, PRKCZ, RREB1, CREG1, CDS2, PIEZO1, TM9SF4, IFI35, CIBAR1, MS4A4A, DDX27, CXCL2, F3, CYBB, FDX1, SLC8A3, CDC42SE2, NUPR1, MAST3, PDIA3, ANXA11, LGALS3BP, SCIMP, C1orf162, RNF19B, TMC8, IL17RA, SLC6A12, CARS2, GDI2, RPN1, SORBS3, SUMF1, LDLR, CD9, STAT1, COXFA4L3, PIGX, NCR1, TRIM22, CH25H, SLC46A3, GIGYF1, TNRC6C, CEP72, TPP2, SERPINA1, CSF1, TAFA2, SLC39A11, TOP6BL, FHL3, RMC1, C9orf43, NOD2, CD300LB, MAP3K14, TIAM1, PACSIN2, CXCL9, GLUL, HSPBAP1, BEST1, FBXO39, PPP1R3G, LHFPL2, MECP2, MAML3, TPCN2, SIGLEC1, LPCAT2, CA12, EIF5A, NCOA7, PSD3, TNFSF13B, TTC3, UBE2F, NINJ2, WDR25, NUDT16, INTS7, UMPS, HEXD, CD86, ABCG1, PREX1, CD38, FBXL20, OAS2, SLC25A24, TRAM1, APOBEC3D, SNRNP27, TMEM106B, NTSR1, NLRC5, ACOT9, ATG16L1, CERS4, USP6NL, BAIAP2, AP5B1, PLEC, KANSL3, UNC119, GALNT12, RAB3IP, CPVL, PLEK2, HLA-DPA1, AP1B1, UCP3, LCP2, CD300LF, NRDE2, TBXAS1, PTGER2, LIAT1, ARK2N, GLS, NFKBIZ, GPR160, SLC12A8, HHAT, DNAJB5, APOL2, CNDP2, TANC2, MAP3K8, RUNX2, AGTPBP1, CLIC3, SNTA1, NDRG1, MYH9, ASGR2, PLEK, SLC6A6, GCH1, FNTB, AFAP1, GPR146, LAPTM5, RGS1, HSH2D, LILRB3, HTRA1, USP18, CFB, NTMT1, FBXO22, SOD1, TRIM69, STK10, TP53I11, EREG, ACP6, PSMA6, UBB, GSAP, GRIN2D, FOSL2, IER5L, FHAD1, MTMR12, IL16, APBB1IP, TMEM140, PRR5, CHST13, CXCL10, MATK, SGTA, MSN, RAPGEF1, N4BP3, TRIB2, ARMH3, CLTCL1, RPEL1, RASSF5, ATG5, HLA-DRB1, AVPI1, COPG1, CD274, PTK2B, LRCH1, IFNGR2, IRAK2, TRPM2, SCART1, COL13A1, APOC1, C20orf96, PTPRJ, MEX3C, TBC1D14, SNX29, MARCHF7, NCOR2, MAD1L1, IL21R, SORL1, RASSF4, AFF1, SP4, SHQ1, SSBP3, PRR5L, IQSEC1, SELPLG, CSF2, OLIG2, DHX34, BATF, PIM1, TASL, CLIP2, TNFRSF1B, NEU3, TBC1D8, TSC22D3, PEX14, EPHB1, JAK3, SOD2, PTBP1, JMJD1C, GNA13, CMIP, HERPUD1, TRANK1, FBXO6, MAP2K2, RCN1, BCR, COA8, OXTR, CXCL11, IGF1, PACS1, JOSD1, SQOR, S100A2, CCDC12, SMNDC1, SLC37A3, PLPP6, HS1BP3, SRGN, APOBEC3C, LARP1, CEP152, OXER1, UPF2, COPZ2, BCAS3, MED13L, LIMD2, BMAL2, CKAP5, AP2S1, COPZ1, SLC41A2, PAPLN, ALPK1, HSP90AA1, RHBDF2, TRMO, HEMK2, PRDM1, FGD4, BANP, RAD51B, IQGAP3, FAM107B, ALK, MPZL1, CASP4, B3GALNT1, PSMB8, PPFIBP2, VMP1, RELT, DFFB, HLA-DQA1, PRUNE2, EIF1, HLX, TMEM181, ZSWIM6, SLC18A1, PIPOX, RMI2, GNA12, JAZF1, PTPRC, NIPAL3, PDCD11, GPRIN3, TTC7A, DNAJC5B, PLCB4, TGFB1, SLC12A3, SH3BP5L, GPR141, CLEC12A, STEAP3, EDEM1, DOCK10, KLF10, GRB2, SMARCA2, ZNF639, ETV7, SH3BP5, FAM193B, KIF1B, ADCY9, POLE4, SOCS3, TRABD2A, PPP2R2A, ITPR2, CISD1, NR4A1, HIVEP3, AKAP13, SEPTIN11, SLC5A3, LIMK1, UTP4, CAMK2D, MSH6, SOCS1, IL15, DNAJB12, PALM2AKAP2, FYB1, GBP2, TGM2, ATF3, ASAP2, KIAA0930, RING1, CCL1, KLF4, AGPAT2, TBC1D1, SEC22B, CES1, PTGS1, DDHD1, C1QB, B2M, TMEM204, ATP13A1, EFHD2, SPATA12, GOT2, YIPF5, IER3, TMEM131, CLBA1, IPCEF1, TAF1A, MEGF6, SPINT2, C2CD2L, RCAN1, TBC1D2B, PIWIL4, EIF2AK1, SLAMF7, BRCA2, SELL, SLC45A4, OSM, EMC2, ST3GAL5, TRIB1, CDK11B, SEC13, FILIP1L, IGSF10, ERGIC1, C4orf33

Column: 12864_2023_9663_MOESM3_ESM.xlsx-lps6_6vslps2-expressed_nGene
Genes (288): UBXN11, TGM2, LAMP3, EBI3, PNKD, MS4A7, FYB1, KLF4, APOL6, FKBPL, ST3GAL1, PDPK1, LRPAP1, MIDEAS, EFR3A, IRF2BP2, XRCC1, NUBP1, TLR10, FBXO39, ZEB2, INHBA, CYTH4, VSIR, PRPF40B, BMAL1, CHRNB1, PLA2G7, STAB1, UNC13A, PPP6R2, RGL1, CCL2, SH2D3A, PTGER2, AFAP1, ACTR3C, KIF1B, NR1H3, TTLL4, RTN4, UBASH3A, MGAT4A, TBC1D10A, ATG7, NR4A1, DHX34, MAPKAPK2, CMAS, OASL, AHRR, PIK3R5, ACAT2, INPP5D, PTGS1, HACD4, NSFL1C, APOBEC3A, IL27, GADD45B, ATP1B2, DOK3, TGFBI, TNFSF9, BAIAP2, IL12B, UCP3, ANAPC2, ADAP2, SMAD2, RUBCNL, NT5C2, MAP3K13, PLD1, TNS3, IL10RA, ISG15, ASAP1, CD84, WDR26, FLI1, H4C9, IL2RA, ZFP36L1, TTYH3, PTAFR, PPP1R18, RCBTB2, KIAA0930, RAPGEF1, IL16, MX1, IFIT2, PKP2, ABCC3, MARCHF1, TNFRSF18, SH3BP1, TRERF1, KAT8, MT1H, CASS4, SLCO2B1, SLC7A11, H2BC5, MT1E, RNF144A, CCL4, ZNF77, ISG20, HNRNPUL1, STAT6, DNAAF9, ABHD12, CYP27A1, ZNF677, TMEM164, CMKLR1, PCNX2, FCER1G, CYP1B1, TRAF1, METAP1D, TNRC6B, CSF1R, STARD5, GRK2, TPM4, CPQ, STAT4, BRAF, AVPI1, MYOF, PHF19, CTSB, SH3GL1, CCR1, DMXL2, PLEKHO1, SHTN1, ESYT2, TNF, LTBP2, SNN, LYPD3, OLFML3, TRNP1, KLF9, B3GNT5, SLC38A6, SQSTM1, OSBPL10, ALOX5, SLC19A1, IFITM3, ELK3, ELOVL7, MNDA, TNNI2, PTP4A2, DUSP8, PLBD1, CUX1, SMIM12, PRSS57, THADA, AP1G2, GLUL, GRB2, SCAMP2, LIMS1, SLC35D4, MACROH2A1, MT1F, CLCN7, HM13, FTL, SEPTIN9, ZNRF1, NUP62, TBC1D14, EHD3, SLA, RAB35, SLC23A2, LAPTM4A, TATDN3, ZNF496, AKAP13, CRYBG1, RNF130, ECE1, HIVEP3, MAFB, SYS1, MBP, MGLL, LAMC1, ZC3H18, FOS, TNS1, SUSD1, MARCKSL1, FUZ, RHBDF2, CDH23, F3, VAV3, JUP, MERTK, TRPS1, ETV6, GLCE, ANXA2, IL1B, PEX14, ITGB2, PLEKHB1, PLEKHO2, DNAAF1, RBPJ, NCOA4, ZYX, GADD45GIP1, ADTRP, ARSG, CHD4, SKI, MMP14, EVI2B, PSTPIP1, MUL1, KDM2B, CORO1C, MMP9, OLFML2B, SH3BGRL3, ANXA6, KIAA0513, MT1M, ARHGDIB, CYP19A1, MICOS10, SMARCE1, SPI1, PMAIP1, FPR3, PPP1R15A, RGS12, S100A9, GPRIN3, MT2A, NPL, SLC36A1, ANKRD13D, GPR68, TIMP2, PYGL, KIF17, TMSB4X, BRI3, CD82, ZNF429, HLA-DQB1, STON2, HK1, TTLL3, IL19, DDB2, LASP1, B4GALT5, NISCH, CXCL1, TMEM138, TMEM176B, FANCL, NUP85, ADAMTS10, CELSR1, GNA15, IFNAR2, INPP4A, CD14, ABTB3, LRRC32, ITPR2, GSR, EEPD1
